Paper: PMC12891518 (part 3 of 3)
Source: Rummagene, which extracts columns of genes from supplementary tables. Genes are given as human symbols even where the study used another organism, and not in the table's order.

Column: 41523_2025_888_MOESM4_ESM.xlsx-CRISPRi-Gene
Genes (1414): AAMP, ABHD8, ABI3BP, ABRAXAS1, ACAT1, ACO2, ACOT12, ACTN1, ADAM15, ADAM29, ADAMTS15, ADAMTS9, ADAP2, ADCY3, ADCY9, ADGRA2, ADGRD2, ADGRG7, ADIPOR1, ADRB3, ADSL, ADSS1, AFF4, AHI1, AHRR, AKAP1, AKAP12, AKAP7, AKAP9, AKR1C1, AKR1C2, AKR1C3, AKR1C4, AKR1C8, AKT1, AKTIP, ALK, ALS2CL, ALX1, AMDHD2, AMFR, ANKFN1, ANKIB1, ANKLE1, ANKRD16, ANKRD34A, ANKRD34B, ANKRD35, ANKRD55, ANO1, ANO8, ANP32E, ANXA11, ANXA13, AOPEP, AOX1, AP2A2, AP4B1, AP5B1, APC, APH1A, APLNR, APOBEC3A, APOBEC3B, APOBEC3D, APOBEC3F, APOC1, AQP4, AQR, ARCN1, ARHGAP18, ARHGAP27, ARHGAP32, ARHGDIB, ARHGEF19, ARID2, ARL17A, ARL17B, ARL8B, ARMC3, ARMC6, ARPC2, ARRDC3, ASB13, ASB4, ASCC2, ASCL2, ASTN2, ATAD2, ATAD5, ATE1, ATF4, ATF7IP, ATG10, ATM, ATP13A1, ATP2B4, ATP5F1A, ATP5ME, ATP6V0A1, ATR, ATXN1, ATXN10, ATXN7, AZGP1, AZI2, AZIN1, B2M, B3GNT2, B3GNT4, BABAM1, BAG3, BAIAP2L2, BANF1, BARX2, BAZ1B, BBS1, BBS2, BCKDHB, BCL2L15, BDH2, BECN1, BEST2, BHLHE40, BICDL1, BMI1, BOLA1, BORCS8, BORCS8-MEF2B, BRCA1, BRCA2, BRD9, BRF2, BRIP1, BRIX1, BRMS1, BTN2A1, BTN2A2, BTN3A1, BTN3A2, BZW1, C11orf65, C11orf68, C16orf95, C1QTNF1, C21orf91, C22orf31, C5orf15, CACNA1A, CADPS, CALML3, CALML5, CALR, CANT1, CAPNS2, CARD10, CASD1, CASKIN1, CASP10, CASP8, CASZ1, CATSPER2, CATSPERB, CATSPERT, CAVIN1, CBX2, CBX4, CBX6, CBX8, CBY1, CCDC117, CCDC12, CCDC127, CCDC170, CCDC18, CCDC38, CCDC40, CCDC43, CCDC87, CCDC88C, CCDC91, CCHCR1, CCND1, CCNE1, CCNF, CCR10, CCR2, CCT3, CCT4, CCT6A, CCT7, CCT8, CD151, CD160, CD2, CD274, CD58, CDC25A, CDC27, CDC40, CDC5L, CDCA7, CDCA7L, CDH1, CDH2, CDHR5, CDK4, CDK5RAP3, CDKAL1, CDKN2A, CDYL2, CEND1, CENPO, CENPS, CENPS-CORT, CES1, CFAP251, CFL1, CFLAR, CHD1L, CHD4, CHD9, CHEK1, CHEK2, CHID1, CHML, CHMP2A, CHMP6, CHN2, CHST9, CIART, CIB4, CILP2, CIMIP2C, CIROZ, CITED4, CKMT2, CKS1B, CLBA1, CLEC18A, CLIP4, CLK1, CLK2, CLPTM1L, CLTC, CMC1, CMC2, CMSS1, CMTR2, CNTD1, CNTNAP1, COA3, COASY, COIL, COL1A2, COL26A1, COL8A1, COMMD3, COMMD3-BMI1, COMP, COPA, COPB1, COPE, COPS2, COPS4, COPS6, COPS8, COPZ1, COQ2, COQ5, CORO7, CORO7-PAM16, COX11, COX6A1, CPLX1, CPNE1, CPOX, CPSF2, CPT1A, CPVL, CRACR2B, CREB5, CREBBP, CRHR1, CRIP2, CRISPLD1, CRLF1, CRLF3, CRTC1, CSDE1, CSE1L, CSNK1E, CSRP1, CST6, CTDNEP1, CTLA4, CTSD, CTSW, CUL5, CUX1, CXXC4, CYBRD1, CYP2D7, CYP51A1, DAND5, DAP3, DCAF17, DCAKD, DCBLD2, DCLRE1B, DCPH1, DCST2, DDA1, DDAH1, DDB1, DDR1, DDX10, DDX18, DDX46, DDX49, DDX51, DEAF1, DESI1, DFFA, DGKQ, DGLUCY, DHFR, DHPS, DHRS3, DHX29, DLGAP2, DLX1, DLX2, DNAAF19, DNAJA3, DNAJC1, DNAJC27, DNAL4, DNASE1, DNASE2, DNM2, DNMT3A, DPM3, DRAP1, DRD4, DUSP4, DYDC2, DYNC1H1, DYNC1I2, DYNLL1, DYNLRB2, E2F3, EBF1, EBLN1, ECT2, ECT2L, EDEM1, EDEM2, EDN1, EEF1AKMT2, EEF2, EFEMP2, EFNA1, EFNA3, EFNA4, EFR3B, EFTUD2, EHBP1L1, EHD1, EIF1AD, EIF2B4, EIF2S2, EIF3A, EIF3B, EIF3D, EIF3F, EIF3G, EIF3H, EIF3I, EIF4A3, ELK3, ELL, ENDOV, ENPP7, ENTREP3, EOMES, EP300, EPB41L4A, EPB41L5, EPS8L2, ERAP1, ERAP2, ERBB2, ERCC1, ERGIC2, ERH, ERLIN2, ESR1, ESRRG, ETF1, ETNK2, EVI2B, EWSR1, EXO1, EXOSC10, EXPH5, EZH1, FAM114A1, FAM149B1, FAM174B, FAM91A1, FANCC, FANCM, FAR2, FARSA, FAT4, FBH1, FBLN1, FBLN5, FBXO16, FBXO31, FBXO32, FBXO8, FBXW12, FBXW9, FDPS, FERMT1, FES, FGF10, FGFR2, FH, FIBP, FILIP1L, FIS1, FKBP8, FLACC1, FLI1, FLOT1, FMNL1, FMOD, FNDC3B, FOXA1, FOXC2, FOXI1, FOXL1, FRY, FSCN2, FSTL4, FTO, FTSJ3, FURIN, G6PC3, GABBR1, GAD1, GADD45GIP1, GAL, GALNT16, GAPT, GAR1, GATA3, GATAD1, GATAD2A, GATC, GATD1, GBA1, GCAT, GCDH, GCN1, GDAP2, GDF15, GDF9, GDI2, GET3, GFOD1, GFUS, GHDC, GHR, GHSR, GLI2, GLIS2, GMIP, GNL3, GOLGA5, GOLT1A, GON4L, GORASP2, GOSR1, GOT1L1, GPATCH2, GPBP1, GPBP1L1, GPCPD1, GPR156, GPR37L1, GPR68, GRHL2, GSDME, GSE1, GSK3B, GSTCD, GSTM1, GSTM2, GSTM3, GSTM4, GSTM5, GTF2IRD2B, GTF3C4, GTPBP1, GTPBP10, GTPBP3, H2AC20, H2AC21, H2AX, H2BC13, H2BC21, H2BC5, H4C13, H4C15, H4C16, HABP2, HAO2, HAT1, HAUS8, HCFC1R1, HCN1, HCN3, HCRT, HDDC3, HEATR1, HELQ, HEPACAM2, HEXIM1, HIBADH, HIPK1, HJV, HLA-A, HLF, HMOX2, HNF4G, HNRNPC, HNRNPK, HNRNPM, HNRNPU, HOMER3, HOOK2, HPSE, HRAS, HRK, HROB, HS2ST1, HSCB, HSF2, HSPA13, HSPA4, HSPA9, HSPE1, HTRA1, HYCC2, ID4, IER2, IER3, IFI30, IFNE, IFNGR1, IFNGR2, IFT172, IGFBP5, IGSF21, IL15RA, IL2RA, IL6ST, IMP3, INF2, INHBB, INSL3, INTS12, INTS9, IPO9, IQCN, IRF1, IRF2, IRF8, IRGQ, IRX3, IRX4, IRX5, IRX6, ISL1, IST1, ISYNA1, ITGA10, ITGA6, ITPK1, ITPR1, ITSN2, IYD, JADE2, JAK1, JAK2, JAZF1, JOSD1, JUNB, JUND, KANSL1, KARS1, KAT5, KCNH4, KCNJ4, KCNK7, KCNN4, KCNQ1, KCNU1, KCTD1, KDM6B, KHDC4, KIF7, KISS1, KLC1, KLF1, KLF4, KLF5, KLHDC10, KLHDC4, KLHDC7A, KLHL18, KLHL26, KLHL38, KLHL42, KLHL5, KMO, KPNB1, KRAS, KREMEN1, KRIT1, KRTCAP2, KXD1, KYAT3, L3MBTL3, LAD1, LAMA2, LGALS3BP, LGMN, LGR6, LIN54, LIX1L, LMO4, LMX1B, LNP1, LPAR2, LPCAT1, LPCAT2, LRATD2, LRRC14B, LRRC2, LRRC25, LRRC37A, LRRC37A2, LRRC3B, LRRC41, LRRC56, LRRC8B, LRRD1, LRRIQ1, LRRN2, LSM11, LSM4, LSM6, LSP1, LTO1, LURAP1, LYL1, LYPD5, MACROD1, MAEA, MAFF, MAGI3, MAN1A2, MAN2B1, MAN2C1, MANSC4, MAP1LC3A, MAP1LC3B, MAP1LC3B2, MAP1S, MAP3K1, MAP3K11, MAPT, MARCHF11, MASP2, MAST1, MAST3, MAU2, MBLAC2, MCC, MCHR1, MCM8, MCUR1, MDC1, MDM4, MED13L, MED21, MEF2B, MEFV, MEI1, MEOX1, MEP1B, METAP2, METTL5, METTL8, MICALL1, MIEF1, MIER3, MIPOL1, MKLN1, MKRN1, MLLT10, MLX, MMD, MMP24, MOAP1, MOB2, MPP4, MRE11, MRPL10, MRPL23, MRPL34, MRPL49, MRPS18C, MRPS30, MRPS31, MRPS35, MRTFA, MSI1, MSTO1, MTERF1, MTHFD1L, MTHFSD, MTMR11, MTREX, MTX1, MUC1, MUC2, MUC6, MUS81, MUTYH, MYC, MYCT1, MYEOV, MYO9B, MYRF, NACA, NACC1, NAGLU, NAPA, NAPG, NBEAL2, NBPF10, NBPF12, NCAN, NCOA1, NDUFA13, NDUFB1, NDUFB3, NEBL, NEDD8, NEK10, NET1, NF1, NF2, NFASC, NFE2L1, NFIX, NIBAN3, NIF3L1, NIT2, NKX2-1, NKX2-8, NLRC5, NMNAT1, NNT, NOL12, NOL7, NPAT, NPHP3, NPM1, NPTXR, NR1H3, NR2C2AP, NR2F1, NR2F6, NRBF2, NRIP1, NSF, NSMCE2, NSUN2, NSUN4, NTAQ1, NTHL1, NTN4, NUDT13, NUDT17, NUDT21, NUP107, NUP133, NUP205, NUP42, NUP54, NUP93, NUP98, NXF1, NXNL1, OCEL1, OGFOD1, OLA1, OPTC, OR14J1, OR2A7, OR2J2, ORC2, OSR1, OTUD7B, OVOL1, OXLD1, PABPN1, PACS1, PAIP1, PALB2, PALM3, PAM16, PAPPA, PAX9, PBRM1, PBX4, PCBD2, PCNP, PCNX3, PDCD1, PDCD5, PDE4D, PDE4DIP, PDLIM4, PDPK1, PDZK1, PEG10, PEX1, PEX11B, PEX14, PFDN2, PFKFB3, PGLS, PGPEP1, PHB1, PHB2, PHF5A, PHLDA3, PHTF1, PIAS3, PICK1, PIDD1, PIGH, PIK3C2B, PIK3CA, PIK3R3, PILRA, PILRB, PINLYP, PITPNB, PKD1, PKLR, PKP1, PLA2G1B, PLA2G6, PLAUR, PLD1, PLEKHA1, PLEKHA6, PLEKHD1, PLEKHF1, PLEKHH1, PLEKHH3, PLEKHM1, PLEKHO1, PLEKHS1, PLOD2, PLPBP, PLVAP, PMF1, PNPLA2, PNPO, PODXL, POGLUT3, POLR1G, POLR1H, POLR2D, POLR2F, POLR2I, POLR2J, POLR2L, POLR3C, POLR3G, POLR3GL, POMC, POMGNT1, PON2, PPA2, PPFIA1, PPIE, PPIL3, PPM1K, PPM1N, PPP1CB, PPP1R12B, PPP1R13L, PPP1R15B, PPP1R9A, PPP2R1A, PPP2R1B, PPP4R3A, PRC1, PRDX2, PRICKLE2, PRKAB2, PRKCQ, PRKRIP1, PRMT7, PRPF19, PRPF3, PRPF31, PRPF38A, PRPF8, PRUNE1, PSMA1, PSMA2, PSMA3, PSMA6, PSMB2, PSMB3, PSMB7, PSMB8, PSMB9, PSMC1, PSMC2, PSMC3IP, PSMC4, PSMD1, PSMD11, PSMD6, PSMD7, PSME3, PSORS1C1, PSORS1C2, PTDSS2, PTEN, PTGER1, PTH1R, PTHLH, PTPN22, PTPN23, PTPN4, PTPRK, PVR, PXN, PYY, RAB11FIP1, RAB35, RAB3A, RAB5C, RAD23A, RAD23B, RAD50, RAD51B, RAD51C, RAD54L, RALB, RAMP2, RAN, RANBP9, RAPGEF4, RARA, RASA2, RASA4, RASSF7, RB1, RBL2, RBM17, RBM19, RBM48, RBM4B, RBM6, RBM8A, RBMXL1, RBP7, RBX1, RCCD1, RECQL, RELA, RELL1, REN, RETREG1, RETREG3, REX1BD, RFX1, RFXANK, RGS17, RHBDD3, RHOD, RHOF, RIC8A, RIN3, RMND1, RNASEH2A, RNASEH2C, RNF115, RNF135, RNF139, RNF213, RNF7, RNPEP, RPA1, RPA2, RPGRIP1L, RPL10A, RPL11, RPL12, RPL13, RPL14, RPL18, RPL18A, RPL19, RPL23A, RPL24, RPL26, RPL27, RPL3, RPL31, RPL32, RPL34, RPL35, RPL36, RPL37, RPL37A, RPL38, RPL4, RPL5, RPL6, RPL7, RPL7A, RPLP0, RPLP2, RPN2, RPS11, RPS13, RPS14, RPS15, RPS15A, RPS17, RPS18, RPS19, RPS20, RPS23, RPS24, RPS27A, RPS3, RPS3A, RPS5, RPS6, RPS6KA5, RPS7, RPS8, RPS9, RPSA, RRM1, RSBN1, RTBDN, RTN2, RUMY2, RUSC1, RUVBL1, RUVBL2, SACK1A, SAMD3, SAMD9, SAMSN1, SART1, SART3, SCAMP3, SCAMP5, SCARA5, SCT, SCTR, SCYL1, SDC1, SDHA, SDHB, SEC22B, SEC31A, SEPTIN8, SETBP1, SETD2, SETD9, SF3A1, SF3A2, SF3B1, SF3B2, SF3B3, SF3B4, SF3B5, SFMBT2, SFPQ, SGCE, SGSM3, SH3TC2, SHISA8, SIPA1, SIRT4, SIRT5, SIVA1, SKIC8, SKIDA1, SLC12A7, SLC14A2, SLC16A1, SLC22A5, SLC25A12, SLC25A13, SLC25A17, SLC25A21, SLC25A22, SLC25A26, SLC25A42, SLC26A1, SLC27A1, SLC30A8, SLC37A3, SLC38A10, SLC39A9, SLC4A7, SLC50A1, SLC6A15, SLC6A18, SLC6A19, SLC6A2, SLC6A3, SLX4, SMAD4, SMARCAL1, SMC3, SMG9, SMIM7, SMIM8, SMN2, SNRNP200, SNRNP27, SNRPD1, SNRPD2, SNRPE, SNTN, SNU13, SNUPN, SNX32, SOX13, SOX4, SP3, SP5, SPATA17, SPATA18, SPC24, SPDEF, SPDYA, SPPL2C, SPRING1, SRCAP, SREBF2, SRFBP1, SRGAP2C, SRL, SRM, SRSF1, SRSF3, SRSF9, SSBP2, SSBP4, ST13, STAT1, STAT5A, STAT5B, STH, STK10, STK11, STK38L, STRADB, STT3B, STX10, STXBP4, SUB1, SUDS3, SUGP1, SUGP2, SULT4A1, SUN2, SUPT5H, SUPT6H, SUPV3L1, SURF1, SYCE2, SYMPK, SYNE1, SYNPR, SYT8, TAB2, TACC2, TALDO1, TAP1, TAP2, TAPBPL, TARDBP, TASOR2, TAX1BP1, TBC1D1, TBC1D16, TBC1D23, TBC1D24, TBC1D31, TBX3, TBX5, TC2N, TCAF1, TCF7L2, TEF, TEFM, TENT5A, TENT5C, TERT, TET2, TFAP2A, TFAP2C, TFAP4, TFG, TFIP11, TFPI2, TGFBR2, THBS3, THOC5, THOC7, TIMM10, TLCD5, TLK1, TLR1, TLR10, TM6SF2, TMC4, TMEM101, TMEM161A, TMEM167A, TMEM184B, TMEM185B, TMEM237, TMEM244, TMEM245, TMEM254, TMEM45A, TMEM59L, TMEM69, TMEM80, TMIE, TMPRSS6, TNC, TNFRSF13C, TNFSF10, TNNI1, TNNT3, TNPO2, TNS1, TOB2, TOMM70, TOP2B, TOX3, TP53, TP53BP1, TPP2, TRAK2, TRAP1, TRAPPC2L, TRIAP1, TRIL, TRIM26, TRIM27, TRIM32, TRIM33, TRIM4, TRIM46, TRIOBP, TRIP13, TRIP6, TRIR, TRMT1, TRMT61B, TRMU, TRPS1, TRPT1, TSPAN1, TSPAN19, TSPAN4, TSPAN5, TSSK6, TTC28, TTC7B, TTLL12, TUBA1B, TUBAL3, TUBG1, TUBG2, TUBGCP2, TXNIP, TYW2, U2AF1, U2AF2, UBA52, UBD, UBE2T, UBLCP1, UCN3, UNC13A, UNC45A, UPF1, UQCRH, UQCRQ, URI1, USHBP1, USP19, USP25, USP39, UVSSA, VANGL1, VASN, VASP, VCAN, VCP, VDAC1, VEZT, VGLL3, VPS25, VPS33B, VPS45, VPS51, VPS52, WARS2, WDR12, WDR43, WDR83, WDR83OS, WNK4, WNT3, WNT7B, XAB2, XBP1, XPNPEP3, XPO1, XRCC2, XRCC5, XRCC6, XRN1, YAP1, YBEY, YJEFN3, YJU2B, YWHAZ, YY1, ZBTB2, ZBTB38, ZBTB7B, ZC3H11A, ZC3HC1, ZCCHC10, ZCCHC24, ZCCHC9, ZFP36L1, ZFPM2, ZFR, ZFYVE26, ZHX1, ZHX2, ZKSCAN8, ZMIZ1, ZNF101, ZNF155, ZNF165, ZNF207, ZNF222, ZNF230, ZNF234, ZNF283, ZNF284, ZNF311, ZNF322, ZNF334, ZNF354A, ZNF404, ZNF500, ZNF506, ZNF652, ZNF697, ZNF703, ZNF714, ZNF75A, ZNF786, ZNF823, ZNF90, ZNF93, ZNRF3, ZSCAN23, ZSCAN29, ZSCAN31, ZSWIM5
